Paper: PMC11033362
Gene lists read by software from the paper's tables and supplementary files (Rummagene). Names were converted to human gene symbols, whatever the organism studied; row order is not kept.

Column: Table_1.docx-0-Gene
Genes (99): CHRM3, NR1I3, CHRM2, DRD4, CACNB3, IKBKB, TUBB4B, CYP51A1, HRH1, CACNA1B, GGPS1, CACNA1G, DRD1, KCND3, HTR6, CACNB1, DRD2, EDNRA, KCNH2, MMP2, TLR9, PGR, DRD3, ACE2, KCNA3, CACNB2, RPS6KA3, CYP19A1, ATP1A1, CHRM4, CACNA1F, THRA, ITGAL, DPP4, AKR1C1, ADRA2B, ADRA2A, AR, CACNA1H, CASP3, ACE, PLA2G6, NEU1, ETFDH, ADRA2C, CACNA1C, CASP1, HDAC2, BDKRB1, KCNQ1, AHR, HTR2C, PPARA, CACNA1I, DBH, PTGS2, CACNA1D, HTR1A, CACNB4, PPARGC1B, VDR, HTR2A, MAPK12, PRKAB1, PPARG, TLR7, TP53, PLCL1, FNTB, MMP9, DRD5, CHRM1, SLC8A1, HTR2B, LTA4H, ADRA1A, ABCB1, HTR1D, HMGCR, SCN5A, FDPS, GPD1, ADRB1, KCNK2, ALK, FNTA, GC, NR3C1, HSPA5, KCNJ3, CCND1, MYC, PTGS1, CACNA1S, HTR1B, PLA2G4A, PCNA, ALDH2, TUBA1A

Column: Table_2.docx-0-Target; Table_3.docx-0-Target
Genes (11): NEU1, CASP1, FNTB, PTGS1, HMGCR, PLA2G4A, CASP3, CCND1, HSPA5, ITGAL, FNTA
